Paper: PMC10720672
Gene lists read by software from the paper's tables and supplementary files (Rummagene). Names were converted to human gene symbols, whatever the organism studied; row order is not kept.

Column: froh-04-1320083.nxml--Gene_ID
Caption: in this study focused on 48 genes representative of this family of host biomolecules (**Table 1**)  DAMP/alarmin genes analyzedPCDH8PGLYRP1PPIAPRDX2PYCARD (ASC)S100A8S100A9S100A12S100BSDC1SFTPA1SFTPDSNAPINTNCTSLPVCANIL18PTGES2TNFCSF1MMP1MMP3MMP8MMP9CTSKRANK/TNFRSF11ARANKL/TNFSF11ALPLTRAF6CSPG4NFATc1WNT5aFOSSTAT1
Genes (28): ANXA1, APOA1, APOA2, APOB, APOE, APP, BGN, CALR, CTSG, DCN, ELANE, FGA, FGB, FGG, FN1, GNLY, GPC1, HMGB1, HMGN1, HSP90AA1, HSP90AB1, HSP90B1, IFIH1, IL16, IL1A, IL33, LTF, OSCAR

Column: froh-04-1320083.nxml--Gene_ID_1
Genes (29): ALPL, CSF1, CSPG4, CTSK, FOS, IL18, MMP1, MMP3, MMP8, MMP9, PCDH8, PGLYRP1, PPIA, PRDX2, PTGES2, S100A12, S100A8, S100A9, S100B, SDC1, SFTPA1, SFTPD, SNAPIN, STAT1, TNC, TNF, TRAF6, TSLP, VCAN
